Paper: PMC3851782
Source: Rummagene, which extracts columns of genes from supplementary tables. Genes are given as human symbols even where the study used another organism, and not in the table's order.

Column: fnagi-05-00085.nxml--Specific_genetic_loci
Genes (16): CTCF, OTC, PSEN1, SORBS3, APBA2, NFKB1, APP, BACE1, S100A2, BDNF, SORL1, PTGS2, SNCA, CREB1, SYP, NGB
